Paper: PMC10835874 (part 1 of 3)
Gene lists read by software from the paper's tables and supplementary files (Rummagene). Names were converted to human gene symbols, whatever the organism studied; row order is not kept.

Column: 10020_2024_789_MOESM1_ESM.pdf-2-Unnamed_0
Genes (7): RPS15, RPS20, RPS21, RPS16, RPS17, RPS19, RPS18

Column: 10020_2024_789_MOESM1_ESM.pdf-4-Unnamed_0
Genes (5): RPS26, RPS27, RPS24, RPS25, RPS28

Column: 10020_2024_789_MOESM1_ESM.pdf-37-Unnamed_0
Genes (13): PTTG1, KCNK3, SLC44A4, MGP, XBP1, PLA2G2A, MMP7, TOP2A, CXCL1, CP, TMC5, RARRES1, TSPAN8

Column: 10020_2024_789_MOESM1_ESM.pdf-37-Unnamed_2
Genes (8): CTLA4, BATF, MS4A1, CD8A, CD8B, LTB, IL7R, TNFRSF4

Column: 10020_2024_789_MOESM1_ESM.pdf-37-TOP2A
Genes (10): ASPM, MT1G, MKI67, FCER1A, TPX2, MT1H, GPNMB, TYMS, APOE, APOC1

Column: 10020_2024_789_MOESM1_ESM.pdf-37-Unnamed_5
Genes (9): CLDN5, ENPP2, APOD, LUM, PLVAP, IGFBP3, SELE, SEMA3G, NHERF2

Column: 10020_2024_789_MOESM2_ESM.xls-Table_S11-Unnamed_1; 10020_2024_789_MOESM2_ESM.xls-Table_S17-Unnamed_1
Genes (1210): XRCC1, AGL, CCDC142, PM20D2, CHD8, KLK4, WNK1, VHL, MAN2A2, SBK1, H2BC10, IFT56, VKORC1, CEP164, UBE3C, PRKCI, NUF2, PLEKHA5, B4GALNT3, KEL, MMP26, CEACAM5, ZNF250, HDAC7, ALDH3A2, TICRR, TAF6, SPCS3, H3C8, EPHX2, SLC30A4, CDH3, DTL, ZNF346, ODF2, KIF15, WEE1, RSBN1L, PAGE4, LAPTM4B, NAGK, CAPN12, WDR83, VSIG10L2, NCK2, FRMD5, TNNT3, MSL1, HTR7, DHX58, NUDT1, PDAP1, COL1A1, MAP1S, RNF180, CREBBP, CAPN2, MMP11, MAPK8IP3, RBM28, PLCE1, ENDOD1, SCFD1, RNASEH2A, CENPU, TFE3, PTRHD1, OLR1, ADCY9, H2AC13, NELFB, NEO1, MUC5B, H1-10, PCK2, MSL2, CDH24, CDH17, RCN3, LARP1, PRC1, WDR62, FASTK, EGLN3, ASPM, MCM7, NCOA7, PSME2, EXO1, RECQL4, KLK3, PEMT, SPPL2B, NCAPG2, CDK5RAP1, HPSE2, SQLE, PLCH1, SUN1, INAFM2, ADCK5, XXYLT1, ADI1, PCNX3, EME1, TRAF3, NFATC2, ORAI2, H2BC17, SIVA1, CCDC92, TIPIN, E2F2, PARP10, ARHGEF1, ORMDL3, FAR2, PLK4, BTN2A2, CCNB2, TPX2, DSN1, ARMC10, SUPT5H, MCM5, KDM5B, SYT4, HJURP, SRPK1, SPSB3, MARK2, SNRNP35, AKT1, STK36, PPP6R1, SCAP, CLIP2, ATP5F1A, PRKCSH, ZNF584, MAPK14, CECR2, ATF7IP, ARID1A, LYSET, TXNDC16, JRK, XPNPEP3, TIMP1, IQCC, LRCH4, SH2B3, CRIP2, ZNF282, KIF26B, STK38, ACOX1, ACKR2, LMBR1L, BCL2L1, YEATS2, MAPKAPK2, H2AC12, MEX3A, ARHGAP11A, PRKCD, STAM2, ABHD15, VCAN, GREB1, ZNF768, LY86, FSCB, ZNF500, PRPF3, SAFB, OIP5, CASP10, MESP1, SLC12A9, SERPINB6, CHAC2, ECEL1, DRC10, TRERF1, TMSB10, IPO9, TBC1D31, MCM2, HOOK1, HSPA5, CP, FAM47E, CHRAC1, NEDD4L, PIEZO1, ARHGDIG, MUC1, GIGYF1, FTH1, APBA3, ALDH9A1, INHBA, ARMC9, EYA2, AMIGO1, BMF, CACTIN, SLC2A12, RBL2, ROS1, ZNF707, DPP4, DVL3, PACS1, KIF14, RMI2, RACGAP1, KRABD3, CAPN13, BRCA1, FCGR2B, ITGB1BP1, PABPC5, FBF1, ELK3, CTNNBL1, ZGPAT, CHMP5, CTSW, PDE4D, CAPN10, ACSM5, FBN2, CLK2, BCOR, DPF2, TMEM43, ZNHIT1, DMWD, CENPI, DDX23, TMEM8B, ZNF335, POLR2J, LIG1, RCE1, ELOVL7, ANKRD50, PLXNB1, CDC37, STOX1, GAS2L3, CCDC24, SDC1, TTYH3, ANKRD45, NRXN3, CCNO, PCYOX1, TOPBP1, SKIC3, SEPTIN8, ZBTB5, UBE3B, SLC39A6, SETD5, POF1B, C2CD3, CHLSN, HLF, NINL, ZFPM1, CRACDL, POLA2, H3C10, H2BC14, YJU2B, FGD3, RASSF5, TOP3A, CDNF, ZBTB43, TPD52L2, SEMA4F, FRY, ALG5, MUS81, SV2C, INPP4A, RGS9, ALG6, XRCC2, NUBP2, PELI1, TAFA2, ERP27, DHTKD1, DRAP1, CRYL1, P3H4, ABCA10, IL32, ALDH6A1, CCNA2, FBXL6, GLTP, H1-3, NMNAT3, THYN1, JKAMP, ZNF787, TBL3, MRM2, FBXL19, ZNF497, HERC6, SEMA5A, CAPS, ALDH1A2, GEMIN7, TCF20, ZNF213, TJAP1, GAL3ST4, LDLRAD3, PDZRN4, ADAR, S100A11, DHX34, PRKACA, ATXN7, CDR2, PYGO2, NOX4, SKP2, IGF1, AP5B1, ADAMTS6, NR1H2, TEX22, ASTN2, NAA40, SLC17A4, HNRNPA2B1, DDOST, FANCI, RGS16, MAB21L4, SAMD9L, C15orf40, CENPE, KIF24, PPP4C, OCLN, RAD23A, SGK2, ZNF30, ELF4, H2AC16, MCU, CCNYL1, CDK18, MMP28, PTK2, P2RY11, RDH11, AEBP1, FKBP9, SLC35D4, PLA2G4F, RRAGC, CRYBA2, GJB1, CDCA7, PPP1R37, TCEA2, ZNF337, CNOT3, QPRT, ZXDC, UBAC1, ANO3, PLEKHA7, NBEAL2, CC2D1A, C19orf47, NSUN6, SCAF4, C2orf68, TRAPPC9, EIF3A, GTSE1, GABRG3, PARD6G, POLR1A, RMND5B, SMPD3, MED24, LIFR, PLEKHO2, NPY, TLR6, ZNF217, SLFN12L, DDIAS, GTF2IRD1, UBAP2L, CTHRC1, PHF6, PIAS3, CDC37L1, JOSD2, HIP1, DDX39A, ZNF668, KIF4B, SNX29, EZH2, SERTAD2, MTG2, KMT5C, SHFL, SLC29A2, FAM193A, ATG7, OSBPL10, CTH, HDDC2, ARRDC2, LRRC20, KCNAB2, NFKBIB, CDT1, JADE2, MDK, HIP1R, EDNRB, GATAD2A, APOF, HERPUD2, METTL21A, WBP11, FIRRM, CEP72, TRIM46, SPC24, ZSCAN21, GMEB2, TEDC1, DNAJC13, MKI67, POLD3, MTMR14, TMEM184A, KCTD5, GPR37, KNOP1, SP1, GPRC5A, ASB6, FOLH1, HNRNPU, MAP1LC3A, TBC1D9B, RFC2, WDHD1, H2BC5, UNC5D, HGD, GAS6, HUNK, NDE1, PTBP1, KRT19, KLHL35, SMURF1, DYM, MORC2, TMEM115, FAM168A, GMPS, MAGEB17, FAM111A, BANP, EIF1AD, H2AC15, DERL1, TMEM256, CCDC71L, SLC16A3, ILF3, RIC3, IGSF9, KIF3C, FAH, GSDMD, DIDO1, RENBP, RAE1, ZNF398, EPHB4, HS1BP3, RASSF1, BRD9, SMC5, ZNF518B, CEP131, PBX4, NKIRAS2, SLC7A1, LPIN3, ADAP2, OR51C1, VDR, SH3KBP1, GCC2, SERTM2, MLXIP, OPTN, NSD2, GET4, KDM2A, MOAP1, APOH, MRPS31, MUC13, ZKSCAN3, OAS1, SMKR1, KIFC2, DBNDD1, GRB10, CDKL5, TBC1D10B, OAS3, OR51E2, CCNE2, UGT1A7, H2AC4, PTPN12, RAD54L, CCDC124, SUV39H1, SSH1, H2BC6, SMPDL3A, SLC24A3, MNX1, MINDY3, ITGAM, FBXO25, TXNL1, WIPF3, BCL9L, ZSCAN29, CHD4, PLXNA3, MCM3, ITPKC, TMEFF2, SHARPIN, MT1M, ATL1, DNASE2, CLSTN3, ZMYND19, GTPBP2, ABCD1, BRPF1, COX17, SLC7A5, NHSL1, BAHD1, IGBP1, SLC45A3, TSC22D2, KIF11, E2F1, SEMA3C, GTF3C5, COPS3, PDPN, GABARAPL2, AKAP8L, LCN2, LURAP1L, GNPDA2, ABTB3, CTSA, MECOM, CCNG1, H2BC9, WDR90, RUBCN, GATAD2B, DLD, SUGP1, CAB39L, E2F7, BUD23, TOP2A, SCP2, AKR1C3, SRPK3, ZFC3H1, KCTD13, PLEKHG6, NEMP1, FANCA, OVOL1, CIITA, L3MBTL1, ZNF695, FEN1, OGN, SDC4, ABTB2, ERV3-1, SLFN11, SP110, YIPF1, SLC30A2, ATAD3C, WIZ, GRAMD1A, PAK1, PTPDC1, PADI2, FBXL12, IFI6, RASAL3, CCDC125, ZNF696, CHST15, MORN3, ZSWIM4, TACC3, GDPD3, PLPP6, SPOP, BRF1, DNAJC30, MTA1, ACYP1, TMPRSS4, SPARC, PLEKHH1, DBNL, ATP1A2, UBN1, SLC12A1, TYMS, MAPK3, COL8A2, COLGALT1, CCP110, SRPK2, DNASE1, ZNRD2, RABL6, ATG16L2, SAMD9, CCDC110, ZSCAN9, TRIM69, CHPF2, RBM15, CKS1B, ZNF513, H2BC3, BHLHE40, MBD6, SNAP23, ZBTB11, PHYHD1, IFIT3, POLG, TMEM127, SPINDOC, MAD1L1, CPSF4, FCRL6, STMN2, NAAA, INO80C, ARFGAP1, TRIP12, TMEM132A, PGR, NCOA3, CIP2A, KIT, MED14, AP5Z1, PKD1, FBXO45, NOCT, E2F8, RAB43, INTS1, TOM1L1, KIF4A, CPE, DCXR, RIC8A, GTPBP3, SCNN1A, TYK2, ABCA5, KLF13, DNAJC3, C1QTNF6, CFAP20DC, HARS1, VPS72, CDKN2B, CDON, FAP, ARL8A, CALML4, CCDC186, CHEK1, ACSL3, PRR16, SH3GL1, VGLL4, CCNH, PCNT, ANKMY1, DYNC2I2, MELK, C1orf35, HNRNPUL1, GPR141, HSPA6, DSEL, MED13L, CEP250, CDKN2A, FKBP10, UBE2T, WIPI2, NOXA1, MARK4, ZFP36L1, ISYNA1, ZNF12, B3GALT5, SRD5A2, HOXB7, BUB1B, TULP3, MT1H, PDE3A, CSTPP1, TP53BP2, DCAF15, GLB1L2, NEIL3, PBK, SMC4, H1-5, PEX26, CEP55, AMIGO2, ANLN, ADPRS, ZNF251, REPS2, CISH, KLK2, PPM1L, RSAD2, RSPO2, ENTPD5, ZSWIM8, DUSP15, TMPO, TNFRSF12A, SMYD5, ZNF263, CFL1, PABPC1, STC2, RAB12, CLSPN, CLEC16A, UCKL1, NEK11, COL3A1, FZR1, LSM14B, ERN2, ACTR2, MRGBP, SIX5, IRF7, GPR35, FOXM1, ZNF324, FBXO33, CRTC3, PRR4, CMTR1, EPHB2, ADAMTS2, MYBL2, HDGFL2, BAP1, RAB33B, PLK1, TRAF2, TRAIP, GSK3B, SLC23A3, RAD21, IQCE, PSMG3, MRPL55, HAX1, SCN8A, LTBP1, HTR1F, C1QBP, H1-4, DUSP4, C19orf53, RBL1, CDK16, CYP39A1, FAM193B, TLNRD1, WASF3, LBH, BCL7C, CHRM1, RBM10, GNAS, PIP4P1, TRIM17, AKAP6, RAB27B, ACADSB, ABCF2, PARP14, TNPO3, TAGLN2, PLEKHH2, TAF11, MYPOP, PLEKHA8, IFNAR2, MED12, MAFG, PLEKHH3, ZNF646, ZBTB16, HELLS, RHOH, ZDHHC18, ZNF530, RASSF3, BAZ2A, IFIH1, PARP1, ZNF511, AP4M1, ZNF704, INPP5E, SMAD4, MICU2, TTC21A, CEP135, MAP4K2, UNC93B1, PRCC, PLCG1, RRAD, PLOD3, MSANTD2, ATE1, ARHGAP39, SNX8, ATP5F1C, PHRF1, CTSZ, C1orf159, WNT7B, MED22, RASA2, RBCK1, TEX15, ZKSCAN5, ADH5, OAS2, AEBP2, HAPSTR1, ADGRL2, COL8A1, SPRED2, TMX3, NCAPD2, SPPL3, WHRN, KIF2C, ZNF579, ATAD5, MYRF, CDCA2, HSD17B2, ZNF212, REXO4, YOD1, NPRL3, ENTREP1, AMER1, H2BC4, NFATC2IP, BTN3A1, BGN, CENPL, MCM6, NRF1, H2AC21, LEMD2, PABPN1, CPNE1, OASL, SLC25A20, ALDH1A3, ATP1B1, TRIM36, ZFP62, TFAP2A, TFAP2C, ACP3, HASPIN, PATL1, TMPRSS13, MXRA8, TMEM184B, DDX60, C7, OTUD5, GATAD1, FGD1, THBS2, RBBP8NL, RHOF, STX2, NUDT10, KRT80, CHAF1A, FCGR2A, SULF1, ELP2, USP42, IFI44, ACADM, TNPO2, ZNF324B, NOP9, MCM8, SGPP2, NOL6, CHTF18, ARHGAP6, SH2B1, PIP5K1A, ADAMTS16, RAD51AP1, SLC37A3, DDX41, MAP3K10, ZKSCAN4, SMC1A, UBXN11, FMO5, HSF2BP, TSPAN1, RAB6B, OPLAH, FAM13C, DPP9, IL4I1, LDLRAD4, FAM114A2, HOXB5, OGFR, CD86, RNF40, PRKAG2, TCHP, LMNB2, TBCC, SFRP2, H2AC8, ERBIN, REEP4, ELN, ZNF256, ANKLE2, MIDN, COG6, TACR1, ARHGEF5, IL2RA, SPSB2, ARG2, KIF23, TMEM59, MYZAP, H4C9, CAPN6, KIAA1549L, KBTBD2, DNMT1, H2BC11, AGRN, PAX5, ZNF367, TRPC4, B4GALT5, TNFSF13B, HCN3, JPH4, H2BC13, MGRN1, HEBP1, WASF1, TONSL, CCDC178, EPPK1, ATAD3A, SREK1IP1, PIGQ, NUSAP1, GARS1, GINS4, MAP4K4, KCNK17, SPAG5, KNL1, LIMD2, COL10A1, ECT2, ZNFX1, ZBTB7A, PSMC3IP, PDHB, ARHGAP17, C5orf24, CDKN3, RAC1, RELA, POM121C, TRPM8, TMEM65, RALGPS1, DYNC2I1, PARPBP, MTBP, SUCLG1, GIT2, CASP2, DDIT4, ESPN, HPS3, GLUD2, POLQ, JMJD8, CENPF, FES, H2AC14, DIS3L2, NOD1, ADM, WRAP73, KLHL31, SGO1, GPRASP2, SIN3B, SMARCA4, CDV3, ZNF777, CHAF1B, BMP2K, CDK7, AKT2, CAMK1, KLHDC7B, TCOF1, VASN, THOC6, PLCB3, EPSTI1, PCCA, LRMDA, TRIM41, KRIT1, TRIM14, GNPTAB, H3C11, IQGAP3, VCAM1, LRWD1, PLAU, LGALS4, KHDC4, RBM12B, HILPDA, AFF3, H3C7, CARM1, CIT, SCN7A, TSPAN9, AKAP7, KGD4, C11orf24, IPO7, SKAP1, ANKIB1, CCDC191, CDC20, PDE4DIP, AVL9, GREM1, GNA12, RALY, TIMM21, KNTC1, SAXO4, DGKQ, COMMD7, ATP5PB, VIL1, ZNF394, STX1A, SLC26A6, HDAC9, SCAMP1, PRKRIP1, PRR11, ANTXR1, CKAP2L, TMEM158, CRACD, RFC5, TWIST1, USF2, IFI44L, GTF2I, THBS3, METTL22, DNAJB6, CYTH3, ZSCAN25, CLDN4, CDC45, CACNB3, RUNX1, FAF2, CCNF, RBSN, A2ML1, HNRNPL, NUP62, SEC13, NUDT12, HOXB6, SF3B2, MAGIX, ACTN4, BCAT2, LRRC31, H2AC11, NRP2, HMCES, CEP170B, ATAD3B, CHRNA2, SYK, SEMA4D, ITGA11, OSBPL11, ZNRF2, MGAT4B, HELZ2, MED25, TGIF2, SACK1D, CDCA5, DAPK3, PIP, IFI27, SLC35H1, SPR, RAB8A, DIMT1, CCDC107, CSF2RB, SLC27A2, NUDT15, SCRIB, ANKRD13A, FANCC, CUX1, ZMIZ2

Column: 10020_2024_789_MOESM2_ESM.xls-Table_S11-Unnamed_2
Genes (1211): IGBP1, FBF1, ZSWIM4, NUP62, NELFB, CHST15, ZNHIT1, SMPD3, CFAP20DC, YIPF1, PARP14, FBXL12, DNAJC13, KNL1, SPINDOC, HASPIN, ADCK5, CKS1B, TMEM43, CEP250, DYNC2I2, JMJD8, MED24, MRPL55, PRKACA, IL4I1, TRIM36, TRIM14, PCNT, TRIM41, H1-3, TMPO, WDR90, TCEA2, DNAJC30, BANP, UNC93B1, ELK3, OPTN, RSBN1L, METTL21A, WASF1, AKT2, RASA2, SIVA1, JADE2, PSMG3, HOXB7, APOF, CIT, CRACDL, CDH3, CDCA7, CHRM1, KDM2A, KLHL35, EPSTI1, RASSF3, MUC1, GTPBP2, LY86, ATP1A2, UBE3B, DCXR, PSME2, RUBCN, NUDT10, HCN3, AMER1, SLC7A1, PDE3A, TICRR, H2BC3, ARHGAP6, SLFN12L, TIMP1, WIPI2, KLHDC7B, MMP28, SP110, DHX34, PEX26, POLQ, CENPU, WASF3, MAGIX, ARMC10, QPRT, ACADM, ZNF213, RAB43, SETD5, ZNF212, TWIST1, MSL2, OAS2, AP5Z1, SCP2, SEMA4D, MEX3A, PLXNB1, ATP5PB, FOLH1, STC2, LARP1, MAP4K4, EZH2, SEMA5A, P2RY11, CENPI, PIAS3, HNRNPL, SCN8A, ZFPM1, PADI2, NR1H2, H1-5, E2F7, CTSW, GAS6, OTUD5, ABTB2, ACKR2, XRCC1, LURAP1L, POLD3, GSDMD, CCNE2, TRIP12, RNF40, CDC37, SREK1IP1, NPRL3, TAFA2, CLEC16A, PLEKHA8, NCOA7, LOC102723407, UCKL1, CCNB2, SCAP, TMPRSS4, NFKBIB, SERTAD2, KLK4, ABTB3, TGIF2, SHFL, TMEM8B, H2BC17, OGN, STX2, BGN, CCDC124, COL8A1, PLK4, CLDN4, SAFB, ANLN, MCM5, H4C9, GLUD2, PDE4D, TMEM115, COG6, ARHGEF5, SLC7A5, FES, CIITA, PDHB, CCNYL1, SNX29, OSBPL10, ARG2, LOC102724971, TRPC4, HMCES, TBC1D9B, HERPUD2, TFAP2A, NRXN3, GTF3C5, SNRNP35, ANKIB1, KIF15, VKORC1, KIF24, TMEM132A, ADAR, PRKCSH, ASB6, MYRF, ABCF2, RMND5B, RRAD, TTYH3, FGD1, MARK2, ZNF696, SCNM1, GEMIN7, USF2, PPP1R37, PHF6, MIDN, MCM7, ADM, ZBTB7A, S100A11, CEACAM5, TRIM46, CASP2, HPS3, NUF2, GNPTAB, KCNK17, SLC23A3, SERTM2, HSF2BP, C1orf159, SPCS3, ZNF707, SKAP1, C1QBP, SIX5, HPSE2, RSAD2, ZMYND19, CLSTN3, PM20D2, ACSL3, CRYL1, NDE1, CEP72, AKAP7, CLIP2, GPR37, CHAF1A, ABCA5, EPPK1, DNASE2, PTPDC1, DYNC2I1, NOXA1, CSTPP1, SFRP2, NUDT1, BRCA1, IFIT3, FGD3, TSC22D2, IFIH1, PATL1, PLA2G4F, SGPP2, PRR4, SLC26A6, FAH, SLC35D4, DUSP4, C19orf47, MKI67, ARMC9, HOXB5, H2BC9, TMX3, TULP3, TMEFF2, LRWD1, ZSCAN9, DMWD, H2BC14, RASAL3, DSEL, ZNFX1, SCNN1A, ADGRL2, PRKCD, ZNF584, SPOP, PARP10, GATAD1, CCP110, NEIL3, RAE1, SEMA3C, MAP1S, CCNH, JOSD2, PTK2, CPNE1, THYN1, MUC5B, PLAU, WDR83, MT1H, RAB8A, ZNF398, AVL9, ATAD3C, HDGFL2, PRKRIP1, CHTF18, DPP9, DNAJC3, COPS3, CAPN2, GIGYF1, C2orf68, SACK1D, BHLHE40, E2F1, MAPKAPK2, COL8A2, CDR2, IPO9, L3MBTL1, ARHGAP17, TAF6, TSPAN9, ATAD3A, DNAJB6, ECT2, RECQL4, ZNF646, KNOP1, ELF4, CCDC24, NKIRAS2, ARHGDIG, RHOH, ORAI2, EPHX2, SRPK2, PDZRN4, SPARC, MYPOP, ZNF695, CDH17, ATAD5, ROS1, RENBP, TEX15, PLEKHH1, OR51C1, PPM1L, FAR2, SKIC3, OSBPL11, NEMP1, MSANTD2, CAPN13, UBN1, WNK1, PDE4DIP, C5orf24, TXNL1, BAP1, SPAG5, PLK1, CCNF, HTR7, LIFR, DRAP1, MUC13, SKP2, UBXN11, SUPT5H, RAD54L, KIF14, SHARPIN, FAM111A, PDPN, MLXIP, TYK2, CDK16, ZNF256, SEC13, CDON, DLD, MARK4, DDIT4, SMC5, THBS3, C2CD3, RFC2, HTR1F, TBL3, E2F2, ZNF335, NAAA, CCDC107, BAHD1, IFI44L, PABPN1, SP1, SPR, APOH, KRT19, ZKSCAN3, DAPK3, LGALS4, RDH11, HELLS, NMNAT3, AEBP1, STX1A, SCAF4, IGSF9, ATXN7, CCDC71L, ARID1A, ATG7, SMC1A, H3C2, RRAGC, PLEKHH3, DPF2, SRPK1, GLB1L2, ATE1, BCL9L, FTH1, CRACD, ANKRD50, HSPA6, SGK2, SLFN11, ZNRF2, VASN, CPSF4, AMIGO2, KIF3C, TOPBP1, ZNF282, RGS9, GABARAPL2, BCL2L1, ALG5, RBM12B, SLC16A3, TXNDC16, GATAD2A, GPR141, REPS2, ORMDL3, MYBL2, MTBP, YOD1, PIP, DIMT1, ZSWIM8, EXO1, OLR1, SEPTIN8, FBXO45, TACR1, TLR6, ASTN2, RAD51AP1, MT1M, CACTIN, MAFG, PLEKHH2, CRIP2, ALDH3A2, RFC5, NAGK, ZNF518B, MCM3, ANKLE2, POM121C, INAFM2, HJURP, NUBP2, SNX8, TEDC1, PCK2, LRRC31, HSPA5, PLCB3, TMEM256, CD86, CDCA2, RIC3, MGRN1, FMO5, NEK11, H3C8, CCDC178, SYK, ZNF777, ZBTB16, CECR2, CFL1, H1-10, ANKRD13A, KCTD13, YEATS2, LMBR1L, IFNAR2, TMEM59, MED22, OIP5, VHL, ADI1, CARM1, LSM14B, RBM28, UBE2T, PAX5, KLHL31, ZNF324B, PTRHD1, POLG, E2F8, MRPS31, ACSM5, MAN2A2, CDC37L1, MELK, CDKN2A, RBM10, LRRC20, DGKQ, SRD5A2, HS1BP3, SULF1, TMEM127, CDNF, RMI2, FANCI, CAPN10, ZNF250, ANTXR1, CDH24, ZNF511, ACTN4, NCAPD2, LPIN3, SMURF1, KCTD5, SCAMP1, PAGE4, APBA3, PBX4, STMN2, SAXO4, H2BC13, GCC2, MSL1, MTA1, SLC29A2, OASL, GABRG3, FBXO25, ARHGAP11A, ACYP1, SUGP1, SLC30A4, CEP135, TRIM17, ZNF768, DYM, CCNG1, TTC21A, C11orf24, IL2RA, RIC8A, IFT56, ADPRS, CDC45, ATAD3B, TBC1D31, OCLN, EDNRB, KGD4, TBCC, BAZ2A, PACS1, UBAC1, AKR1C3, LBH, GMPS, FANCA, ADH5, FKBP9, KEL, MUS81, OVOL1, CACNB3, RCE1, POLR2J, PRPF3, DNASE1, C15orf40, DDX41, COL1A1, GIT2, PARPBP, RBM15, CDK5RAP1, TAGLN2, STAM2, H2AC15, FRY, ODF2, BUD23, GTF2I, PLXNA3, PLCG1, RAB6B, HLF, KBTBD2, ZBTB43, NRP2, MMP11, ZNF579, ZSCAN21, FAM193A, FAM13C, ARFGAP1, DERL1, ADAMTS6, SF3B2, FBXO33, VCAM1, FRMD5, TYMS, CREBBP, MNX1, POLA2, CENPE, SUV39H1, PRCC, PLEKHG6, GJB1, SCRIB, AP4M1, FBXL19, H2AC11, ZSCAN29, ANKRD45, CYTH3, MORC2, XRCC2, HEBP1, COX17, SLC27A2, HIP1, CCDC191, PIP5K1A, TPD52L2, SLC30A2, JRK, PBK, ACP3, BRD9, PLCH1, SYT4, VIL1, TMEM158, IGF1, ADAMTS2, MCU, CPE, BCOR, GMEB2, THBS2, TNNT3, GNAS, SMAD4, RNASEH2A, FAP, CAPS, CEP164, REEP4, CAPN6, YJU2B, WNT7B, WDHD1, C1orf35, CCDC125, ITPKC, ZGPAT, POF1B, GTSE1, PABPC5, H2AC12, LYSET, ANO3, CIP2A, NUDT15, ZNF251, GATAD2B, CRYBA2, RNF180, INO80C, TIPIN, ASPM, IFI44, ATP1B1, IQGAP3, H2AC4, NRF1, PPP4C, H1-4, CLK2, MYZAP, ZFP62, WIPF3, P3H4, CEP55, KRIT1, KIFC2, PELI1, MICU2, TONSL, NOL6, INPP5E, FCRL6, TRAF3, ZSCAN25, DBNL, MTMR14, GDPD3, SPPL2B, EME1, GNPDA2, ZNF367, PARD6G, MCM8, RAC1, ZNF324, IPO7, FCGR2C, OAS3, DTL, KLK2, PKD1, SLC25A20, BTN2A2, ZNF513, FBXL6, ALDH1A2, IFI6, CAB39L, ZNF394, ZNF704, SLC37A3, PIEZO1, BRPF1, RBSN, ILF3, MCM2, B4GALT5, SMPDL3A, ALDH9A1, CHEK1, PRKAG2, MED13L, AFF3, RBBP8NL, DDIAS, CEP170B, PLPP6, SAMD9L, ADCY9, BMP2K, HUNK, SPSB2, HDAC9, BRF1, ATP5F1A, SQLE, DCAF15, METTL22, CHAF1B, INTS1, AGL, H3C11, C19orf53, MAD1L1, MAB21L4, DRC10, IQCE, STK38, HARS1, KMT5C, MAPK8IP3, H2BC11, SDC4, PABPC1, TMEM65, LDLRAD4, AMIGO1, HOXB6, CCDC92, TFAP2C, PIP4P1, FAM168A, CHD4, ZFC3H1, CDCA5, SNAP23, CDK18, NOX4, KCNAB2, OGFR, NUDT12, CCNO, HAX1, ALDH1A3, SLC12A9, PRR11, ZNF30, WHRN, ELP2, TNPO3, PSMC3IP, MAPK3, LCN2, DUSP15, ARL8A, SCFD1, TNFSF13B, EGLN3, CHPF2, RASSF5, USP42, DPP4, CHAC2, LEMD2, LRMDA, RAB12, DDX23, KLF13, LRCH4, CHLSN, PRKCI, HAPSTR1, MAP4K2, TOP3A, CLSPN, EPHB4, CASP10, TCOF1, C1QTNF6, ECEL1, INPP4A, DHTKD1, VPS72, SMC4, IRF7, FAM114A2, CUX1, SERPINB6, CC2D1A, ACTR2, CYP39A1, MED25, LMNB2, COL3A1, RGS16, KLK3, HNRNPA2B1, CCNA2, LTBP1, PRC1, DDX39A, RAB33B, B4GALNT3, KIF26B, MESP1, CSF2RB, HELZ2, MXRA8, HERC6, FCGR2A, SPRED2, EIF3A, TRAF2, B3GALT5, MRM2, ENDOD1, TLNRD1, CAPN12, TRERF1, H2AC21, WRAP73, ENTREP1, PCNX3, RAD23A, ZKSCAN5, PCCA, CDC20, TEX22, MDK, PYGO2, AKT1, TRAIP, ZBTB11, VGLL4, AKAP8L, MBD6, ZNF346, LIG1, MAGEB17, ISYNA1, SMARCA4, CTH, HIP1R, GAL3ST4, FAM193B, NFATC2IP, ZFP36L1, BTN3A1, ALG6, FCGR2B, DSN1, TIMM21, SPC24, ZNF217, NPY, HILPDA, CDKN3, GAS2L3, EIF1AD, ABHD15, SLC35H1, POLR1A, H2AC8, BMF, ADAMTS16, COLGALT1, GTPBP3, RBCK1, SH3GL1, ELOVL7, VDR, ATL1, DIS3L2, SLC2A12, ERP27, NHSL1, RUNX1, ARRDC2, GINS4, TMEM184A, SSH1, LAPTM4B, PLEKHA5, PIGQ, CHRNA2, TJAP1, BCAT2, ZXDC, C7, ZNF337, PTBP1, OPLAH, SGO1, SH3KBP1, DBNDD1, XPNPEP3, LDLRAD3, ELN, H2AC13, IQCC, RABL6, TOP2A, ZMIZ2, SLC45A3, FASTK, ENTPD5, TBC1D10B, EPHB2, H3C7, MAP3K10, ZBTB5, UNC5D, ZKSCAN4, ERBIN, HDAC7, DVL3, ARHGAP39, SUN1, MOAP1, PLCE1, SLC39A6, GRB10, MGAT4B, DNMT1, PHRF1, SLC24A3, GRAMD1A, ZNF530, PEMT, CEP131, FKBP10, PRR16, ZNRD2, ITGAM, RBL1, JKAMP, SEMA4F, FBN2, NCOA3, KIF2C, SUCLG1, IFI27, KIF4B, PLEKHO2, CCDC186, TMSB10, RAB27B, VCAN, DIDO1, UBE3C, DHX58, CKAP2L, FANCC, CHMP5, ZNF12, NEDD4L, CHD8, PLEKHA7, SH2B1, TRIM69, CHRAC1, ZNF497, BCL7C, PHYHD1, NSUN6, GET4, NBEAL2, TMPRSS13, REXO4, CISH, GNA12, ERV3-1, TRPM8, ESPN, TNPO2, CDT1, RHOF, CCDC110, TSPAN1, HDDC2, OAS1, FAF2, XXYLT1, CENPF, IL32, ACOX1, RCN3, GPRASP2, SMKR1, SRPK3, ADAP2, MCM6, SPPL3, HNRNPUL1, FSCB, HNRNPU, SIN3B, MECOM, CMTR1, PGR, SPSB3, GSK3B, FZR1, EYA2, ALDH6A1, NOCT, MINDY3, ZDHHC18, H3C10, ZNF263, KRT80, CALML4, WEE1, H2BC5, AP5B1, SV2C, FEN1, ATG16L2, ITGB1BP1, A2ML1, NCK2, ATF7IP, CDKL5, FIRRM, VSIG10L2, HSD17B2, TFE3, CP, WIZ, KIF23, RSPO2, NOD1, NSD2, RBL2, PAK1, BUB1B, KDM5B, MAP1LC3A, KIT, ZNF500, INHBA, THOC6, ZNF787, NUSAP1, CTSZ, SH2B3, PDAP1, RALGPS1, AKAP6, SBK1, UGT1A7, H2AC16, TPX2, MORN3, LIMD2, ABCD1, ZNF668, CRTC3, CTSA, TAF11, STOX1, MRGBP, NCAPG2, SLC12A1, COMMD7, GLTP, UBAP2L, KNTC1, CNOT3, NINL, MTG2, PCYOX1, PARP1, HGD, KIF11, TCF20, NOP9, CDK7, CTHRC1, GPRC5A, GREB1, PPP6R1, CTNNBL1, RELA, KIF4A, SLC17A4, WBP11, MMP26, KIAA1549L, FAM47E, CCDC142, SMYD5, TACC3, NFATC2, TP53BP2, TCHP, KRABD3, PLOD3, MED14, GREM1, NEO1, H2AC14, RASSF1, ABCA10, CENPL, TNFRSF12A, WDR62, DDOST, TMEM184B, HOOK1, TRAPPC9, FOXM1, PTPN12, ANKMY1, NAA40, ITGA11, ATP5F1C, SDC1, KHDC4, RALY, OR51E2, MED12, DDX60, GPR35, RACGAP1, ARHGEF1, SAMD9, JPH4, STK36, GTF2IRD1, ACADSB, SCN7A, MAPK14, COL10A1, CDV3, CAMK1, ERN2, AGRN, CDKN2B, RAD21, TOM1L1, AEBP2

Column: 10020_2024_789_MOESM2_ESM.xls-Table_S12-Unnamed_1
Genes (270): MT1H, RSBN1L, H1-3, ALDH3A2, KRT19, ACOX1, AKR1C3, LCN2, VGLL4, PDE4D, TMEM184A, EPSTI1, ISYNA1, SEMA5A, ADH5, PTK2, SHFL, RRAD, GREB1, ACADSB, GAS2L3, OVOL1, CRACDL, ELK3, GAS6, ASTN2, AFF3, MESP1, COL3A1, CD86, LYSET, RASAL3, RASSF5, CCDC125, EPHB4, TFAP2C, CAPN12, HIP1, RHOH, BRD9, POLR2J, TRIM36, C1QBP, ACSL3, REPS2, VASN, HLF, COL8A1, CHRNA2, PADI2, DYNC2I1, CCNG1, ARG2, THBS2, COLGALT1, RGS16, BGN, TACR1, CIITA, ELN, SDC1, UNC93B1, GTF2I, NFATC2, H2BC5, NAAA, CTHRC1, BTN3A1, COL1A1, DPP4, OASL, ELOVL7, NEO1, CTSW, KCNAB2, SDC4, MCM5, PDAP1, CCDC178, KIT, ITGAM, ATP1A2, LBH, PTPN12, MECOM, ARHGAP17, ALDH1A3, KNOP1, SQLE, SEMA3C, DCXR, EPHX2, LIFR, C7, SLC30A4, PHYHD1, IFI44L, SLC16A3, RAB27B, FBXO25, GSDMD, USF2, MXRA8, CCDC107, DYNC2I2, IL2RA, PM20D2, FES, SYK, IL32, AGRN, SLC7A5, SLC2A12, CHRM1, IL4I1, ATG16L2, PLAU, KLK2, HOOK1, FKBP10, FAM13C, AMIGO2, IFI27, NPY, CRYL1, DNASE2, SLC39A6, CAB39L, RASA2, ZNF511, MDK, CSF2RB, TOM1L1, NRP2, ACTN4, TNFSF13B, SULF1, OR51E2, ORMDL3, ADAP2, SNX29, PKD1, TXNDC16, TRPM8, NAGK, SCNN1A, SKAP1, RENBP, CLSTN3, COX17, MAPK3, SCN7A, SCAMP1, HDAC7, RDH11, FKBP9, ADAMTS6, GLB1L2, SFRP2, CPE, INPP4A, FCRL6, SLC45A3, PBX4, LAPTM4B, QPRT, TMEFF2, CP, PTRHD1, GJB1, INHBA, ATF7IP, RCN3, LTBP1, H2BC4, AEBP1, BCAT2, KLK3, BMP2K, FCGR2B, PLXNB1, TMEM43, PLOD3, TIMP1, PCCA, ZNF394, HEBP1, SH3KBP1, ALDH6A1, PLEKHO2, FCGR2A, DHTKD1, CRIP2, PPP6R1, CLDN4, H2AC8, ANTXR1, YIPF1, SUN1, IFIT3, GRB10, SLC7A1, CHMP5, LIMD2, C5orf24, SPARC, KLF13, FOLH1, TTYH3, SERPINB6, OGN, ACP3, ALDH9A1, CTSA, VKORC1, OPTN, VCAM1, HOXB7, GPRC5A, CTSZ, TMEM256, PAK1, LDLRAD4, PGR, ZNF704, GCC2, SLFN12L, PLCE1, FGD3, NCOA7, ACTR2, ARHGAP6, PACS1, SPOP, ENTPD5, EDNRB, CAPS, HERPUD2, STC2, HGD, PDE3A, TSPAN1, RHOF, SP110, SAMD9, ADI1, GAL3ST4, ARHGEF1, SCP2, LY86, SEMA4D, TFAP2A, PLEKHH1, SEPTIN8, MRPL55, KLK4, TCEA2, KBTBD2, TMEM184B, NEDD4L, WEE1, FRY, ENTREP1, TSPAN9, OLR1, SPR, THYN1, DUSP4, SH2B3, PRKCI

Column: 10020_2024_789_MOESM2_ESM.xls-Table_S12-Unnamed_2
Genes (270): ALDH3A2, SEPTIN8, LTBP1, DCXR, OPTN, FCGR2A, HOXB7, SLC7A1, PTK2, SLC39A6, GAL3ST4, CD86, SDC1, MECOM, SCN7A, FKBP9, SPR, PDE3A, TNFSF13B, YIPF1, SLC30A4, SHFL, CRACDL, ALDH6A1, RRAD, CHRNA2, NAAA, H2BC5, ATG16L2, ADAMTS6, NRP2, IL4I1, KLK2, SP110, CIITA, KCNAB2, CCNG1, COX17, ALDH9A1, ENTPD5, NEO1, SUN1, LIMD2, LYSET, FES, MDK, ATF7IP, CPE, BRD9, RASA2, SLC7A5, NPY, BGN, SLC16A3, REPS2, CTSZ, VCAM1, PTRHD1, ENTREP1, TMEM43, OASL, PAK1, PBX4, THYN1, HGD, ELN, SKAP1, HOOK1, LCN2, KLF13, CTSW, ARHGEF1, PGR, NEDD4L, PLEKHO2, DNASE2, SLFN12L, IL32, THBS2, ASTN2, RENBP, MT1H, GSDMD, LBH, SH2B3, SPOP, TMEM184A, ALDH1A3, DUSP4, CAPN12, RCN3, PLOD3, H2AC8, HIP1, PLAU, RHOF, ACP3, KIT, RASSF5, MESP1, BCAT2, INHBA, AGRN, FRY, CTHRC1, VASN, AKR1C3, TFAP2C, KLK4, HERPUD2, SH3KBP1, IFI27, QPRT, ADI1, ATP1A2, ISYNA1, UNC93B1, MRPL55, DYNC2I1, ZNF704, ACSL3, OR51E2, CCDC107, SFRP2, SCAMP1, PDAP1, GJB1, TXNDC16, OVOL1, NAGK, RSBN1L, COL3A1, ACADSB, USF2, EPHB4, CHMP5, ELOVL7, POLR2J, MCM5, TFAP2A, CRIP2, RAB27B, MAPK3, GAS2L3, PLCE1, STC2, SQLE, CSF2RB, ANTXR1, FGD3, GCC2, SAMD9, CTSA, VKORC1, DHTKD1, SDC4, TIMP1, CP, PM20D2, RASAL3, FBXO25, SCP2, GAS6, COLGALT1, ACOX1, IL2RA, ZNF511, PTPN12, SCNN1A, TCEA2, IFIT3, CLSTN3, CLDN4, HLF, GPRC5A, OLR1, LAPTM4B, FKBP10, ADH5, DPP4, LY86, PDE4D, TMEFF2, TRPM8, SEMA3C, PACS1, CHRM1, FOLH1, GRB10, GLB1L2, C7, HEBP1, ARHGAP17, RGS16, TTYH3, HDAC7, TOM1L1, ELK3, PKD1, PADI2, KNOP1, FCGR2B, KBTBD2, TRIM36, SEMA5A, BTN3A1, RHOH, DYNC2I2, ARG2, COL8A1, FAM13C, SEMA4D, GREB1, PLEKHH1, NFATC2, H1-3, IFI44L, PLXNB1, RDH11, WEE1, COL1A1, TSPAN1, C5orf24, ACTN4, CRYL1, TSPAN9, PRKCI, MXRA8, SLC2A12, CAPS, LDLRAD4, TACR1, SPARC, AMIGO2, SLC45A3, BMP2K, CCDC178, FCRL6, CAB39L, PCCA, TMEM184B, INPP4A, KLK3, ACTR2, SERPINB6, LIFR, C1QBP, AEBP1, TMEM256, EPSTI1, ORMDL3, SYK, EDNRB, ZNF394, PHYHD1, OGN, PPP6R1, CCDC125, SULF1, SNX29, GTF2I, ITGAM, KRT19, EPHX2, ARHGAP6, VGLL4, ADAP2, NCOA7, SCNM1, AFF3
